Paper: PMC11599856
Gene lists read by software from the paper's tables and supplementary files (Rummagene). Names were converted to human gene symbols, whatever the organism studied; row order is not kept.

Column: DataSheet1.docx-0-Lable
Genes (7): ITGAM, PTPRC, GABPA, CXCL9, ZNF175, IL15, IRF1

Column: DataSheet1.docx-1-Label
Genes (16): ITGAM, VCAM1, STAT1, IL15, CCL2, CXCL9, SPI1, TLR4, NFKB1, PTPRC, STAT2, NFKB2, RELA, JUN, SELL, CCL5
